Paper: PMC12034182
Gene lists read by software from the paper's tables and supplementary files (Rummagene). Names were converted to human gene symbols, whatever the organism studied; row order is not kept.

Column: 40246_2025_758_MOESM3_ESM.xlsx-Sheet1-Gene
Genes (10): RAB23 ERF GLI3 TWIST1 FGFR3 MSX2 MEGF8 FGFR1 TCF12 FGFR2
